Paper: PMC10361503
Gene lists read by software from the paper's tables and supplementary files (Rummagene). Names were converted to human gene symbols, whatever the organism studied; row order is not kept.

Column: pone.0285817.pdf-7-Gene
Genes (25): ALKBH3, ALKBH5, ALYREF, ELAVL1, FMR1, FTO, HNRNPA2B1, HNRNPC, IGF2BP1, IGF2BP3, METTL1, METTL14, METTL16, METTL3, METTL5, PCIF1, RBMX, VIRMA, WDR4, WTAP, YBX1, YTHDC1, YTHDF1, YTHDF2, YTHDF3
